Source: Rummagene, which extracts columns of genes from supplementary tables. Genes are given as human symbols even where the study used another organism, and not in the table's order.

Genes (105): ABAT ABCA13 ACAP3 ADCY4 ALDH1A2 ASZ1 BRINP1 BTBD3 CACNA1B CFAP65 CHRM5 CKMT1A CKMT1B CNGA3 CRISP2 CSPG5 DGKA DHX32 DNAJC6 DUSP4 EDNRA FAM131B FANK1 FDXR FOXD4L6 GABRA2 GATA4 GCM2 GPR78 GPSM1 GRIA2 GRM2 HIF3A HIVEP3 HPS3 HTR1E ID4 INPP5J IRAG1 ITPRIPL2 KAZALD1 KCNJ6 KCTD11 LAG3 LHX8 LRRC25 LYPD6 MARCHF11 MIDEAS MYF5 NBPF20 NEUROD4 NFIX NOSTRIN NPRL2 NR2F2 NRG1 OPRL1 PAX3 PDIA2 PER3 PEX5L PHKG1 PITX2 PLEKHG5 PLXDC2 POGK PTGS1 PTK6 RAD52 RASL10A RGS3 ROBO2 RUBCNL SAMD14 SCG3 SCGN SLC17A7 SLC34A3 SMG6 SOX9 SPEG SPTBN4 SREBF1 STPG1 SYCP1 TAFA4 TBX5 TCL1A TDRD10 TFAP2D TMC7 TMEM185B TMX1 TNK2 TPP1 TPTE TRIL UBE2V1 UXS1 VARS2 VAV2 ZIC1 ZNF540 ZYG11A
Column: supp_tables_ddaa033.xlsx-supp_table_2-Unnamed_25
Caption: reads and provided coverage for 3.6 to 3.7 million CpG sites in each sample (**Supplementary Table 1**)  Click here for additional data file

Genes (91): ACSF3 ALDH1L1 AMZ1 ANKH APC2 ATP5F1D ATP8B3 BIN1 CAMK2N2 CCDC9B CCNL2 CDKN2A CELF4 CHD5 CIROZ CLYBL CPLX1 CTSD CYB561 DHDDS EFNB2 ETNK2 FAIM2 FAM124B FIGNL2 FOXF1 FRAT2 FZD9 GBGT1 GLI2 GPT2 GRIN2C HAND2 HEG1 INAFM1 KBTBD11 KCNIP3 KCNJ15 KCTD1 KLF2 LMO1 LRRC27 MACF1 MAPK8IP3 MLC1 MS4A15 MSI1 MST1 NAT16 NFATC1 NMT1 OPRM1 OTUD7A OTUD7B PAN2 PARP16 PAX1 PDLIM4 PHACTR1 PHF21A PITPNM2 PITX1 PKIG RAB11FIP3 RAB36 RAPGEF3 RASD1 RNF224 ROBO3 SDK1 SFRP1 SLC11A1 SLIT1 SOX12 SOX18 SOX4 SP8 STARD3 TAF12 TENM4 TLX2 TMEM107 TMEM119 TMEM88 TNFAIP2 TSSK6 UNC5B UNKL VWA1 ZEB2 ZNF589
Column: supp_tables_ddaa033.xlsx-supp_table_2-Unnamed_26
Caption: reads and provided coverage for 3.6 to 3.7 million CpG sites in each sample (**Supplementary Table 1**)  Click here for additional data file

Genes (1693): A1CF A2ML1 A3GALT2 ABAT ABCA13 ABCA8 ABCB9 ABCC6 ABHD14B ABL2 ABLIM1 ABLIM2 ABR ABTB1 ACACB ACADS ACAN ACAP3 ACE ACOX2 ACSF3 ACTN3 ACTR3B ACTR8 ACY3 ADAM11 ADAM23 ADAM30 ADAMTS1 ADAMTS2 ADAP1 ADAP2 ADCK2 ADCY4 ADCY8 ADCY9 ADGRB1 ADGRD1 ADGRD2 ADGRG1 ADGRL3 ADPRS ADRA2A ADSL AFP AFTPH AGAP1 AGO3 AGPAT2 AHDC1 AHNAK2 AHRR AIRE AJM1 AJUBA AK2 AK8 AKAP13 AKAP19 AKR1D1 AKT2 ALDH1A2 ALDH1L1 ALDH3B1 ALDH4A1 ALK ALKBH4 ALOXE3 ALPK2 ALX1 ALX3 AMBRA1 AMER2 AMOTL1 AMZ1 ANGPT1 ANGPTL6 ANKFY1 ANKH ANKRD11 ANKRD13C ANKRD24 ANKRD30A ANKRD30BL ANKRD31 ANKRD9 ANO3 ANO7 ANTKMT ANTXR1 ANXA2 APBA1 APBA2 APCDD1 APLNR APLP2 APOL3 APOL5 AQP12A AQP6 ARHGAP15 ARHGAP21 ARHGAP22 ARHGAP26 ARHGAP45 ARHGEF10 ARHGEF11 ARHGEF17 ARHGEF2 ARHGEF33 ARHGEF37 ARID3A ARK2C ARL8B ARMC3 ARMC5 ARPC2 ARRDC1 ARSG ASAP2 ASB10 ASH1L ASIC2 ASPG ASPSCR1 ASRGL1 ASTN1 ASTN2 ASZ1 ATE1 ATN1 ATP2C2 ATP4A ATP5F1D ATP6V1E1 ATP6V1G1 ATP8B3 ATP9A AURKA AUTS2 B3GALT6 B3GNT4 B3GNT6 B3GNT8 B9D1 BABAM2 BACH1 BAG6 BAIAP2L1 BATF BATF2 BAZ2B BCAS4 BCAT1 BCKDK BCL11B BCL2 BCR BDNF BFSP2 BHLHE41 BHMT2 BID BIN1 BIRC6 BLOC1S3 BLTP3B BMAL2 BMERB1 BMPER BMPR1B BRD9 BRF1 BRINP1 BRINP3 BRSK1 BTBD3 BTNL9 C17orf58 C18orf63 C2orf81 C3AR1 C3orf18 C5orf52 CA10 CABP1 CACFD1 CACNA1B CACNA1C CACNB4 CACNG7 CACNG8 CACTIN CADPS2 CAGE1 CALCOCO2 CALN1 CAMK1D CAMK2B CAMK4 CAMKK1 CAP1 CAPG CAPN13 CAPN5 CAPZB CARD11 CASKIN1 CASZ1 CATSPER1 CATSPERD CBFA2T3 CBY3 CCDC106 CCDC125 CCDC158 CCDC177 CCDC57 CCDC6 CCDC86 CCDC88C CCDC9B CCNI2 CCNJL CCNL2 CCNY CCR6 CCSER1 CD22 CD226 CD247 CD36 CD6 CD68 CD72 CD9 CD96 CDADC1 CDC42BPB CDH1 CDH10 CDH12 CDH15 CDH18 CDH22 CDH23 CDH4 CDH8 CDK19 CDK8 CDT1 CEACAM21 CELF4 CELSR1 CELSR3 CEMIP CEP15 CERK CES3 CFAP251 CFAP298 CFAP300 CFAP46 CFAP65 CFAP74 CFAP77 CGNL1 CHD5 CHD7 CHIT1 CHLSN CHMP6 CHN1 CHRM3 CHRNA1 CHST1 CHST11 CHST15 CIB3 CIMIP6 CIMIP7 CIROZ CKMT1A CKMT1B CLASP1 CLCNKB CLDN23 CLEC16A CLHC1 CLIC4 CLK2 CLN8 CLSPN CLSTN1 CLTB CLU CLYBL CMIP CMTM5 CMYA5 CNGA3 CNNM3 CNNM4 CNOT1 CNTN4 CNTNAP2 CNTNAP3 CNTNAP3B COBL COG5 COL11A2 COL14A1 COL16A1 COL18A1 COL22A1 COL23A1 COL25A1 COL26A1 COL4A1 COL5A3 COMMD1 COMP CORIN CORO1B CPAMD8 CPLX1 CPPED1 CPSF3 CPT1A CRACDL CREB1 CREBBP CRHR1 CRISP2 CRLF1 CRMP1 CROCC CRTAC1 CRTC3 CRYL1 CSF1R CSMD1 CSPG5 CSRNP1 CSRP2 CSTPP1 CTBP2 CTIF CTNNA1 CTNNA2 CTNNA3 CTNS CTSZ CTTN CUEDC1 CUX2 CXXC5 CYB561 CYP4Z1 CYSTM1 CYTH1 CYTIP D2HGDH DAB2IP DACH1 DACT2 DACT3 DAPK1 DAPK2 DARS2 DCHS2 DCN DCTN1 DCUN1D2 DDX11 DDX54 DDX56 DEGS2 DENND1A DENND2A DGKA DGKG DGKZ DGLUCY DGUOK DHDDS DHX32 DIS3L2 DISP3 DLG2 DLGAP1 DLGAP2 DLGAP4 DNAAF1 DNAH10 DNAH2 DNAH3 DNAI3 DNAI4 DNAJB4 DNAJB5 DNAJB6 DNAJC6 DNER DOC2B DOCK3 DOCK4 DOCK5 DOCK6 DOK2 DPEP1 DPH7 DPP10 DPP6 DPPA4 DPYS DRC1 DRC7 DRC9 DSCAM DSCAML1 DTHD1 DTX1 DUOX2 DUOXA2 DUS2 DUSP4 DUX4 DYSF DYTN EAF1 EBF1 ECE1 EDIL3 EDNRA EFCAB13 EFHB EFNA5 EFNB2 EGFL7 EGFR EHD1 EIF1B EIF4B ELAVL2 ELAVL3 ELFN1 ELL2 ELMO1 ENG ENO3 EPB41 EPB41L1 EPB41L2 EPB41L3 EPHA10 EPHA8 ERCC1 ERG ESPN ESRP1 ETNK2 ETV6 EVC EVX2 EXD3 EYA2 EYS FADS2 FAIM2 FAM120AOS FAM124B FAM131B FAM131C FAM169A FAM171A2 FAM174B FAM178B FAM219A FAM228A FANCL FANK1 FAT1 FBLL1 FBLN1 FBRSL1 FBXL18 FBXL19 FBXL7 FBXO2 FBXO25 FBXO32 FBXO41 FBXW4 FCER2 FCHO1 FDXR FERMT3 FGD5 FGF18 FGF21 FHAD1 FHIT FHL2 FIGNL2 FIS1 FKBP10 FKBP6 FKRP FLI1 FLYWCH1 FMN2 FNBP1 FNDC3B FOXA3 FOXC1 FOXD3 FOXD4 FOXD4L1 FOXD4L3 FOXD4L5 FOXD4L6 FOXE1 FOXF1 FOXN3 FOXP1 FRAT2 FRMD4A FRYL FUT3 FXN FXYD3 FZD10 FZD9 GABBR2 GABRA2 GABRB1 GABRG3 GAK GALNS GALNT11 GALNT13 GALNT18 GALNT2 GALNT9 GALNTL6 GAREM2 GARNL3 GAS2L2 GAS6 GATA4 GATA6 GATD1 GATD3 GBE1 GCGR GCNT2 GCSAML GFI1B GFRA3 GGA1 GGTA1 GJD4 GLB1L GLB1L2 GLI2 GLI3 GLIPR2 GLUL GLYCTK GMPR GNA14 GNAO1 GNAS GNG7 GNPAT GOLM1 GOLT1A GPA33 GPBP1 GPC5 GPM6A GPR137B GPR62 GPRC5B GPRIN1 GPSM1 GPT2 GPX4 GRAMD4 GREM1 GRIA2 GRID2IP GRIK4 GRIK5 GRIN2B GRIN2C GRK5 GRM2 GRM4 GSC2 GSDMD GSDME GSE1 GSN GTF2F2 GTF2H3 GTF2IRD1 GTF3C1 GUK1 H1-1 HABP2 HAND2 HAPLN4 HCN1 HCN2 HDAC4 HEG1 HELZ HHAT HHIPL1 HIC1 HIP1 HIPK2 HIVEP1 HIVEP2 HIVEP3 HK2 HLCS HMGCLL1 HMOX2 HNF1A HNRNPA1L2 HNRNPC HOXB3 HPN HPS1 HPS3 HS3ST3B1 HS6ST1 HSF1 HSP90AB1 HSPA12A HSPA2 HTR1E HTR3B HTRA3 HYAL1 HYCC2 HYDIN ICAM5 ID4 IFFO1 IFFO2 IFT22 IGF1R IGF2BP2 IGFBP5 IGHMBP2 IGSF10 IGSF9B IHO1 IKBKE IL10RB IL12RB2 IL17REL IL20RB IL27RA IL34 IL37 IL4I1 IL6ST ILKAP IMMP2L IMPA2 INAFM1 INF2 INHBB INPP5D INPP5F INPP5J INTS9 IP6K3 IPPK IQCE IQSEC3 IQUB IRAG1 IRF2 IRF4 IRS1 IRX2 IRX4 ISG20 ISM1 ITGA11 ITGA9 ITIH5 ITPK1 ITPKB ITPRIPL2 JAKMIP1 JAM3 JAZF1 JCAD JPH3 JUP KANSL1 KAZALD1 KAZN KBTBD11 KCNA1 KCNA3 KCNA4 KCNA7 KCNAB2 KCNC1 KCND2 KCND3 KCNG3 KCNG4 KCNH2 KCNH3 KCNIP1 KCNIP3 KCNJ1 KCNJ15 KCNJ6 KCNK2 KCNK3 KCNN1 KCNQ1 KCNQ2 KCNQ3 KCNQ4 KCNS1 KCNT1 KCTD1 KCTD11 KDM4B KDM6B KIAA0319L KIAA1217 KIAA1614 KIAA1671 KIF17 KIF1A KIF1B KIF26B KIRREL2 KIRREL3 KLC1 KLF11 KLF14 KLF2 KLHDC8B KLHL12 KLHL35 LAG3 LARGE1 LARP4 LCN2 LCP2 LDLRAD3 LEFTY1 LGR6 LHPP LHX3 LHX4 LHX8 LHX9 LIF LIG1 LILRA6 LIMD1 LIMS1 LIPA LIX1 LMAN1L LMCD1 LMO1 LONRF2 LOXL4 LPXN LRMDA LRP1 LRP11 LRP3 LRRC25 LRRC27 LRRC31 LRRC43 LRRC4C LRRK1 LSM12 LSP1 LTBP1 LTBP3 LUZP1 LY6K LYPD2 LYPD6 LYRM4 LZTS3 MACF1 MACO1 MACROD1 MAD1L1 MAD2L2 MAFG MAGI1 MAGI2 MAJIN MAML3 MAN1C1 MAP2K5 MAP3K13 MAP3K6 MAP3K8 MAP4K1 MAP4K4 MAP6D1 MAP7 MAPK8IP3 MAPKAP1 MARCHF11 MARCHF2 MARCKS MARK3 MARK4 MAST3 MAST4 MBNL2 MBP MBTPS1 MCC MCF2L MDFIC MDGA1 MDN1 MECOM MED12L MED19 MEGF6 MEIOC MEIS1 MEIS3 METRNL METTL24 METTL27 MEX3A MFRP MGAT4B MGAT5B MGLL MGRN1 MICALL1 MICU2 MIDEAS MIPEP MIS18BP1 MIXL1 MKRN1 MLC1 MLLT1 MLNR MMACHC MMD2 MMP23B MMP28 MN1 MOB2 MOB3A MOG MOGAT3 MORN1 MOV10L1 MPND MPO MPPED1 MPPED2 MRAS MRI1 MRPL24 MS4A15 MSH3 MSI1 MSI2 MST1 MTA3 MTCL1 MTF1 MTHFD1 MTHFD1L MTHFR MTSS1 MUC12 MUC4 MUC5B MUC6 MYADM MYBL2 MYF5 MYF6 MYG1 MYH11 MYH9 MYL5 MYLK MYO15A MYO16 MYO1D MYO1E MYO5B MYO5C MYO6 MYO7A MYOD1 MYT1L NALF1 NANOS3 NARS2 NAT16 NBPF15 NCAM1 NCAM2 NCDN NCK2 NCOA5 NCOR1 NCOR2 NCS1 NDUFA10 NDUFS4 NECTIN2 NEK6 NEURL1 NEURL1B NEUROD4 NF2 NFASC NFATC1 NFE2 NFIA NFIB NFIC NFIX NHLRC1 NIBAN2 NIBAN3 NINJ2 NINL NKAIN3 NKX6-1 NKX6-2 NLRP6 NMT1 NOCT NOD1 NOL9 NOMO3 NOSTRIN NOTCH1 NPAS2 NPDC1 NPFFR1 NPHP4 NPRL2 NPTX2 NR1H3 NR2E1 NR2F1 NR2F2 NR5A2 NRG1 NRG2 NRG3 NRP1 NRXN1 NRXN2 NRXN3 NSMCE1 NTF3 NTM NTN1 NTRK2 NTRK3 NTSR1 NUP210L NXPH1 OAT OBSCN OLFM2 OPCML OPRL1 OPRM1 OSBPL10 OSBPL1A OSR1 OSR2 OTUD7A OTUD7B OTX2 P2RX1 P2RX4 P2RY6 PABPC1L PACS1 PACS2 PAFAH1B1 PAH PALLD PALM PALM2AKAP2 PALM3 PAN2 PAPPA2 PAQR3 PAQR5 PARD6B PARM1 PARP10 PARP16 PARP3 PARVG PAX1 PAX3 PAX9 PBX1 PC PCDH10 PCDH15 PCDH8 PCDHB1 PCDHB10 PCDHB12 PCDHB14 PCDHB2 PCDHB3 PCDHB4 PCDHB5 PCDHGA1 PCGF3 PCNX2 PCSK2 PDE10A PDE1C PDE2A PDE4C PDE9A PDGFB PDGFRA PDIA4 PDLIM4 PDPK1 PDXDC1 PDXK PDZD2 PEAR1 PEBP4 PEPD PER3 PEX5L PFKP PFN1 PHACTR1 PHACTR3 PHACTR4 PHAX PHF21A PHF21B PHF23 PHLDA3 PHOX2B PHRF1 PIEZO1 PIEZO2 PIK3CB PIK3CD PIK3R3 PIK3R5 PIK3R6 PILRB PIP4K2A PITPNM2 PITX1 PITX2 PIWIL3 PKD1 PKD1L2 PKDREJ PKIG PKLR PKN2 PKNOX2 PLAT PLCL1 PLEC PLEKHA7 PLEKHB2 PLEKHF1 PLEKHG5 PLEKHG6 PLEKHH3 PLOD1 PLPP3 PLVAP PLXDC2 PLXNA4 PLXNB2 PMEPA1 PMM1 PMS2 PNKD PNLIP PNMA2 PNPLA1 POGK POU2F2 PPARG PPARGC1A PPARGC1B PPFIA1 PPFIA3 PPFIBP1 PPIP5K1 PPM1F PPM1J PPM1K PPP1CB PPP1R13B PPP1R13L PPP1R14A PPP1R18 PPP2R2A PPP2R2C PPT1 PRDM11 PRDM14 PRDM15 PRDM16 PRDM4 PRDM6 PRELID3A PREX1 PREX2 PRKAG2 PRKCA PRKCQ PRKCZ PRKG1 PRKG2 PRKN PRMT8 PRORP PROS1 PRPH2 PRR20D PRRT1 PRRT4 PRRX2 PRSS3 PRSS56 PSAP PSD2 PSD3 PSMB7 PSPC1 PSPH PTDSS2 PTGER1 PTGR1 PTGS1 PTGS2 PTH1R PTK2 PTK6 PTK7 PTPRH PTPRJ PTPRN PTPRN2 PTPRO PTPRS PWWP2B PXDC1 PXDN PXDNL PYGM R3HDM1 RAB10 RAB11FIP3 RAB11FIP4 RAB31 RAB36 RAB3B RAB40C RABGAP1 RABGAP1L RAD51B RAD52 RAD9B RADIL RAI1 RALGDS RAMP1 RANBP17 RAP1GAP2 RAPGEF3 RARRES1 RASA4 RASA4B RASD1 RASD2 RASEF RASGEF1C RASGRF1 RASGRF2 RASL10A RASSF10 RASSF5 RASSF8 RAVER1 RBBP8NL RBFOX1 RBMS3 RBP7 RBPMS RBPMS2 RCAN1 RCC1 RCC2 RCOR3 REM1 RERE RFX2 RGMA RGPD8 RGR RGS12 RGS20 RGS3 RHBDL3 RHOA RICTOR RIMBP2 RIMBP3C RIN2 RIN3 RIPOR3 RIT2 RMI2 RMND5A RND2 RNF103-CHMP3 RNF11 RNF121 RNF130 RNF150 RNF166 RNF17 RNF170 RNF220 ROBO2 ROBO3 RPGRIP1 RPH3AL RPS24 RPS6KA2 RPTOR RRAGD RRAS RUBCN RUBCNL RUSC2 RXRA RYR1 RYR2 SAE1 SAFB SAMD1 SAMD11 SAMD14 SAMD4A SATB1 SATB2 SBNO1 SBNO2 SCART1 SCG3 SCGN SCN1B SCP2 SDCCAG8 SDHB SDK1 SDK2 SEC14L5 SEC61A1 SELENON SELENOW SEMA3D SEMA6A SEMA6C SEMA6D SENP2 SENP5 SEPTIN10 SEPTIN9 SERPINB8 SERPINF1 SET SFI1 SFMBT2 SFRP1 SFT2D1 SGCZ SH2B1 SH2D4B SH3PXD2A SHANK2 SHC2 SHH SHISA4 SHISA5 SIAH1 SIL1 SIM1 SIN3B SIPA1L3 SIRPA SKI SKP2 SLC11A1 SLC12A5 SLC12A7 SLC17A7 SLC1A2 SLC1A4 SLC1A7 SLC22A11 SLC22A14 SLC24A3 SLC25A33 SLC25A45 SLC29A4 SLC2A12 SLC2A3 SLC32A1 SLC34A1 SLC35F4 SLC37A1 SLC38A1 SLC39A11 SLC49A3 SLC4A5 SLC4A7 SLC7A2 SLC9A9 SLCO1B3 SLCO3A1 SLIT1 SLIT3 SLITRK5 SMAD3 SMAD6 SMAD7 SMG6 SMIM1 SMIM17 SMO SMOX SMYD3 SNAI1 SNTB1 SNTB2 SNTG2 SNX10 SNX6 SNX9 SOD3 SOHLH1 SORBS1 SORBS2 SORBS3 SORCS2 SOWAHA SOX11 SOX12 SOX17 SOX18 SOX4 SOX6 SOX9 SP8 SP9 SPACA1 SPATA13 SPDEF SPEF1 SPEG SPHKAP SPIDR SPIRE2 SPNS2 SPOCD1 SPON1 SPRYD3 SPTBN4 SRC SRCIN1 SREBF1 SRF SRL SRSF5 SSBP3 SSPN ST13 ST14 ST3GAL3 ST3GAL4 ST6GAL2 ST6GALNAC3 ST8SIA3 STARD13 STARD3 STAU1 STEAP1B STIL STIP1 STK10 STK24 STPG1 STX8 STYK1 SULF1 SULT1A2 SULT4A1 SUN2 SUSD3 SVIL SYCP1 SYCP2L SYN3 SYNDIG1 SYNE1 SYNPO SYNRG SYT10 SYT5 SYT7 TAB2 TACC1 TACC2 TAF12 TAFA2 TAFA4 TAFA5 TAL1 TANGO2 TAOK3 TAT TBATA TBC1D1 TBC1D22A TBC1D3 TBKBP1 TBR1 TBX1 TBX15 TBX21 TBX4 TBXAS1 TCEA2 TCF12 TCF25 TCF3 TCF4 TCF7L1 TCHH TCHP TCL1A TCP11L1 TDRD10 TEAD2 TEAD3 TECR TELO2 TENM2 TENM3 TENM4 TESPA1 TET3 TEX30 TFAP2B TFAP2D TFDP2 TGFB2 TGFB3 TGM4 THOC1 THRA THSD4 TJP1 TJP3 TK2 TLE2 TLE6 TLK1 TLK2 TLN1 TLX2 TMBIM6 TMC1 TMC7 TMEFF2 TMEM107 TMEM119 TMEM121B TMEM131 TMEM131L TMEM163 TMEM177 TMEM185B TMEM201 TMEM229B TMEM232 TMEM236 TMEM259 TMEM40 TMEM63A TMEM88 TMEM92 TMF1 TMX1 TNFAIP2 TNFRSF8 TNFRSF9 TNIK TNK2 TNRC6B TNS1 TNS2 TNS3 TOLLIP TOM1L1 TP53BP1 TP53TG3 TP53TG3B TPCN1 TPD52L2 TPGS1 TPP1 TPST1 TPTE TRAPPC10 TRAPPC9 TRERF1 TRIL TRIM25 TRIM54 TRIP4 TRMO TRPC7 TRPM3 TRPM4 TRPV3 TSC22D4 TSPAN11 TSPAN16 TSPAN4 TSPYL5 TSR3 TSSK6 TTBK1 TTC28 TTC34 TTC7B TTF1 TTLL12 TTYH1 TUBA1C TUBB3 TUSC3 TVP23A TVP23C-CDRT4 TWIST2 TXNDC9 UBASH3B UBE2K UBE4B UBLCP1 UGCG UMODL1 UNC13C UNC45B UNC5B UNC80 UNKL UQCC4 USP39 USP7 UST UTS2 UXS1 VARS2 VAV2 VCF1 VDAC1 VDR VEZT VGLL2 VIPR2 VSTM2B VSX2 VTCN1 VWA1 VWA3A VWA5A VWF WDFY1 WDR1 WDR27 WDR82 WEE1 WFDC1 WNT6 WNT7B WSCD2 WWC1 XKR7 XPR1 XRCC3 XRN2 XRRA1 XXYLT1 XYLT1 YWHAE ZAR1 ZBTB16 ZBTB37 ZBTB46 ZBTB7A ZBTB7B ZBTB7C ZC3H3 ZC3HAV1 ZEB2 ZFHX3 ZFP42 ZFPM1 ZFYVE21 ZFYVE9 ZGLP1 ZGPAT ZIC1 ZIC4 ZIC5 ZMIZ1 ZMYND8 ZNF22 ZNF232 ZNF263 ZNF274 ZNF331 ZNF385D ZNF395 ZNF398 ZNF423 ZNF469 ZNF521 ZNF534 ZNF536 ZNF578 ZNF587 ZNF589 ZNF606 ZNF613 ZNF618 ZNF653 ZNF746 ZNF787 ZNF791 ZNF862 ZNF880 ZNF91 ZNF99 ZNRF1 ZNRF3 ZPLD1 ZSCAN18 ZSWIM5 ZYG11A
Column: supp_tables_ddaa033.xlsx-supp_table_2-Unnamed_47
Caption: reads and provided coverage for 3.6 to 3.7 million CpG sites in each sample (**Supplementary Table 1**)  Click here for additional data file

Genes (391): AADAT ABAT ABCA13 ABCA3 ABLIM1 ABTB1 ACOT2 ACOT7 ADAP1 ADCYAP1 ADGRD2 ADGRG1 ADGRG6 AGRN ALDH3A2 ALDH3B1 ANHX ANK3 ANKRD30B ARAP3 ARHGEF1 ARHGEF10 ASAP3 ASB6 ASCL5 ASL ASZ1 ATP13A2 ATP4A ATP5MJ AVPI1 BACH2 BARHL2 BCR BDNF BOK BRD3 BRINP1 C19orf25 C1orf198 C2CD4A CACNA1B CBFA2T3 CBLN2 CCDC42 CCL22 CD58 CEBPB CELF4 CENPF CENPL CFAP251 CFAP65 CFAP97D1 CHMP6 CHN2 CHRM5 CHST15 CKMT1B CLDN6 CLK2 CLMN CMYA5 CNPY2 CNTN4 CNTNAP5 COMP COPG1 CRACDL CRCP CRHR1 CRISP2 CSPG5 CSRNP1 CSTF1 CTPS1 CYB561D2 CYTH1 DCXR DDO DEPTOR DGAT1 DHX30 DHX40 DLGAP1 DLGAP2 DLK1 DNAJC6 DPP6 DRAM1 DSP DUX4 DVL3 EIF2B1 EIF3L EMP2 ENO4 EPB41L1 EPHA10 ERBB4 ERCC1 ERRFI1 ETS2 EXOC3L2 FAM169A FAM184B FAM228A FANK1 FBXL19 FDXR FGF11 FHL2 FNBP1 FOXD4 FOXD4L1 FOXD4L3 FOXG1 FOXI1 FOXJ1 FXN GABRA2 GAL GATAD1 GCM2 GIGYF2 GLB1L GPAT4 GPR158 GPR78 GPSM1 GRIA2 GRIN2B GRM2 HACD4 HBQ1 HFM1 HIF3A HIKESHI HMGCL HNRNPC HOMER2 HOXB5 HOXD10 HR ID4 IDO1 IFITM10 IFT38 IFT80 IGSF10 IL27 INAVA INF2 INPP5B INPP5J IPCEF1 IQSEC3 IRAG1 IRAK2 IRX4 ISM2 KAZALD1 KCNIP4 KCNK2 KCNS2 KEAP1 KIAA0319L KLF14 KLHL12 LAG3 LAMB2 LATS1 LCP2 LHX8 LONP2 LRRC15 LUZP1 LY6K LYPD6 LZTS2 MAFG MARCHF11 MEAK7 MEIOC MIGA1 MLXIP MMP15 MOV10L1 MPPED2 MRPL38 MRPL44 MS4A10 MTHFD1 MTRES1 MYADM MYF5 NALF1 NBPF8 NCOA5 NEFM NEURL1 NEUROD4 NFIX NIBAN3 NINJ2 NOSTRIN NPAS2 NR2F2 NRARP NRIP3 NT5C3B NT5DC1 NWD1 OCLN OPRL1 OVOL1 OXT P3H4 PABPC4L PAK4 PALM PBX1 PCDHA5 PCDHA8 PCDHGA1 PCDHGB6 PDE4C PDIA2 PER3 PHKG1 PIM3 PITPNA PIWIL4 PKDREJ PLEC PLEKHG5 PLK3 PLXDC2 PLXND1 POC5 PODXL2 PON2 POTEJ POU4F2 PRDM13 PRND PRR35 PSMD4 PTGS1 PTK6 PTPN2 PTPN20 PTPN7 PTPRN PTPRN2 PXDNL PYCR1 RAB11FIP2 RAD52 RAD9A RALGDS RAPGEF3 RASGRP4 RBFOX1 RCSD1 REEP4 RGS3 RIPPLY3 RNF207 RNF212 RNF32 RNF39 ROBO2 RPS6KA1 RRP9 RUBCNL SBK3 SCAP SCGN SCN1B SDF4 SECTM1 SHE SHMT2 SIM1 SIRT5 SLC16A1 SLC16A12 SLC1A4 SLC22A16 SLC25A45 SLC27A3 SLC30A8 SLC35F4 SLC37A1 SLC37A3 SLC6A6 SLCO1B3 SLFN13 SLITRK3 SMAD3 SMARCD1 SMIM17 SMU1 SNX16 SNX33 SNX4 SNX9 SORBS2 SOWAHC SOX11 SOX30 SPAG6 SPINT1 SQSTM1 SRARP ST3GAL6 STAT6 STEAP1 STK11 STON2 STPG1 STRN4 SULT1A2 SULT4A1 SUMO2 SYCE1 SYCP1 SYNE1 SYT14 TAF1B TAL1 TASOR TBX20 TBX4 TCL1A TERT TET3 TGIF2 THRA THSD7A TIAM1 TJP1 TM2D3 TMC7 TMED2 TMEM131 TMEM179 TMEM220 TNS3 TOLLIP TOP6BL TP53BP2 TP53TG3 TP53TG3B TPTE TRAF4 TRPV3 TSC22D4 TTC12 TWIST2 UBE2L3 UNC13D UPK1B USP39 USP42 USP6 UTS2 UXS1 VCAN VGLL2 WDR43 WNK4 XKR4 ZFP42 ZIC1 ZIC4 ZIK1 ZMYND8 ZNF331 ZNF443 ZNF467 ZNF534 ZNF550 ZNF595 ZNF613 ZNF713 ZNF880 ZNF91 ZSCAN18 ZYX
Column: supp_tables_ddaa033.xlsx-supp_table_2-Unnamed_48
Caption: reads and provided coverage for 3.6 to 3.7 million CpG sites in each sample (**Supplementary Table 1**)  Click here for additional data file

Genes (305): A2ML1 A3GALT2 ABCA13 ACTR3B ADAM30 ADCK2 ADCY4 ADGRD2 ADRA2A AJM1 AJUBA ALDH4A1 AMER2 ANGPTL6 ANKRD9 ANTKMT APLNR AQP6 ARHGDIG ARHGEF33 ARPC2 ATP4A AUTS2 B3GALT6 B3GNT6 B3GNT8 B9D1 BCKDK BCL6 BLOC1S3 C2orf81 CACNA1B CACNG7 CAPN13 CASKIN1 CASZ1 CATSPER1 CBY3 CCDC106 CCDC177 CCDC9B CCNI2 CD68 CD8A CDC50B CELSR1 CELSR3 CFAP46 CFAP65 CHD7 CHIT1 CKMT1A CKMT1B CLDN23 CMYA5 CNTNAP3B COL16A1 COL18A1 COL22A1 COL25A1 COL4A1 COL5A3 COMP CRACDL CRMP1 CSF1R CSPG5 CTSZ CYTIP DACT3 DCHS2 DCTN1 DDX11 DISP3 DNAH3 DUOX2 DUOXA2 DUX4 EGFL7 EIF1B EPHA10 EPHA8 ESRP1 EVX2 FAM120AOS FAM124B FAM171A2 FBLL1 FBXL19 FBXO2 FBXO41 FCER2 FGD5 FHL2 FKBP10 FOXC1 FOXD3 FOXD4 FOXD4L1 FOXD4L3 FOXD4L5 FOXD4L6 FOXE1 FUT4 FZD10 FZD9 GAREM2 GAS2L2 GATA6 GJD4 GPR62 GPX4 GRAMD4 GRIN2C GSDMD H1-1 HAND2 HAPLN4 HCN1 HIC1 HSPA2 ICAM5 IL17REL IL20RB IL37 IL4I1 IMPA2 INHBB IQCE IQSEC3 IRS1 ISG20 ITPK1 ITPKB ITPRIPL2 KCNA1 KCNA3 KCNA7 KCNC1 KCNG3 KCNH2 KCNK3 KCNS1 KCTD11 KDM6B KLF14 KLHDC8B KLHL35 LEFTY1 LIMD1 LZTS3 MAP3K6 MAP4K1 MARCHF11 MARCKS MAST4 MDGA1 MEIS3 MEX3A MFRP MIDEAS MLNR MMACHC MMP23B MN1 MPO MPPED1 MST1 MUC12 MYF6 MYO16 MYOD1 NBPF15 NBPF9 NEURL1 NEURL1B NFE2 NFIX NHLRC1 NKX6-1 NKX6-2 NPFFR1 NR1H3 NR2E1 NRG1 NSMCE1 OBSCN OSR2 OTUD7A PALM3 PAX1 PCDH10 PCDH8 PCDHA11 PCDHA12 PCDHA13 PCDHA4 PCDHA5 PCDHA6 PCDHA8 PCDHB1 PCDHB10 PCDHB12 PCDHB14 PCDHB2 PCDHB3 PCDHB4 PCDHB5 PCDHGA1 PCDHGA12 PCDHGA2 PCDHGA4 PCDHGA5 PCDHGA8 PCDHGA9 PCDHGB1 PCDHGB2 PCDHGB5 PCDHGC3 PFN1 PHACTR1 PHLDA3 PKD1L2 PKDREJ PKLR PLEKHG5 POGK PPP1R13L PPP1R18 PRKG2 PRRT4 PRSS56 PTGS1 PTPRN PXDNL PYGM RASEF RASL10A RASSF10 RBBP8NL REM1 RGS3 RIMBP3C RUSC1 SAMD14 SCART1 SELENON SERPIND1 SERPINF1 SHH SLC17A7 SLC1A2 SLC32A1 SLC34A1 SLC49A3 SLITRK5 SMG6 SOD3 SOHLH1 SORBS3 SOWAHA SOX11 SPACA1 SPEF1 SPEG SPRYD3 SPTBN4 SRCIN1 STARD10 SULT4A1 SYT5 TAT TBKBP1 TBR1 TBXAS1 TCEA2 TCHH TELO2 TET3 TLE6 TMEM121B TMX1 TNS1 TP53TG3B TPGS1 TPP1 TRIL TRMO TSPYL5 TSR3 TTBK1 TUSC3 VARS2 VSTM2B WEE1 ZAR1 ZBTB37 ZFYVE21 ZIC1 ZNF22 ZNF263 ZNF469 ZNF534 ZSCAN18 ZYG11A
Column: supp_tables_ddaa033.xlsx-supp_table_2-Unnamed_49
Caption: reads and provided coverage for 3.6 to 3.7 million CpG sites in each sample (**Supplementary Table 1**)  Click here for additional data file

Genes (464): A2ML1 A3GALT2 ABAT ABCA13 ACAP3 ACSF3 ACTR3B ADAM30 ADCK2 ADCY4 ADGRD2 ADRA2A AJM1 AJUBA ALDH1A2 ALDH1L1 ALDH4A1 AMER2 AMZ1 ANGPTL6 ANKH ANKRD9 ANTKMT APC2 APLNR AQP6 ARHGDIG ARHGEF33 ARPC2 ASZ1 ATP4A ATP5F1D ATP8B3 AUTS2 B3GALT6 B3GNT6 B3GNT8 B9D1 BCKDK BCL6 BHLHE41 BIN1 BLOC1S3 BRINP1 BTBD3 C2orf81 CACNA1B CACNG7 CAMK2N2 CAPN13 CASKIN1 CASZ1 CATSPER1 CBY3 CCDC106 CCDC177 CCDC9B CCNI2 CCNL2 CD68 CD8A CDC50B CDKN2A CELF4 CELSR1 CELSR3 CFAP46 CFAP65 CHD5 CHD7 CHIT1 CHRM5 CIROZ CKMT1A CKMT1B CLDN23 CLYBL CMYA5 CNGA3 CNTNAP3B COL16A1 COL18A1 COL22A1 COL25A1 COL4A1 COL5A3 COMP CPLX1 CRACDL CRISP2 CRMP1 CSF1R CSPG5 CTSD CTSZ CYB561 CYTIP DACT3 DCHS2 DCTN1 DDX11 DGKA DHDDS DHX32 DISP3 DNAH3 DNAJC6 DUOX2 DUOXA2 DUSP4 DUX4 EDNRA EFNB2 EGFL7 EIF1B EPHA10 EPHA8 ESRP1 ETNK2 EVX2 FAIM2 FAM120AOS FAM124B FAM131B FAM171A2 FANK1 FBLL1 FBXL19 FBXO2 FBXO41 FCER2 FDXR FGD5 FHL2 FIGNL2 FKBP10 FOXC1 FOXD3 FOXD4 FOXD4L1 FOXD4L3 FOXD4L5 FOXD4L6 FOXE1 FOXF1 FRAT2 FZD10 FZD9 GABRA2 GAREM2 GAS2L2 GATA4 GATA6 GBGT1 GCM2 GJD4 GLI2 GNAS GPR62 GPR78 GPSM1 GPT2 GPX4 GRAMD4 GRIA2 GRIN2C GRM2 GSDMD H1-1 HAND2 HAPLN4 HCN1 HEG1 HIC1 HIF3A HIVEP3 HPS3 HSPA2 HTR1E HYDIN ICAM5 ID4 IL17REL IL20RB IL37 IL4I1 IMPA2 INAFM1 INHBB INPP5J IQCE IQSEC3 IRAG1 IRS1 ISG20 ITPK1 ITPKB ITPRIPL2 KAZALD1 KBTBD11 KCNA1 KCNA3 KCNA7 KCNC1 KCNG3 KCNH2 KCNIP3 KCNJ15 KCNJ6 KCNK3 KCNS1 KCTD1 KCTD11 KDM6B KLF14 KLF2 KLHDC8B KLHL35 LAG3 LCN2 LEFTY1 LHX8 LIMD1 LMO1 LRRC25 LRRC27 LSP1 LY6K LYPD6 LZTS3 MACF1 MAP3K6 MAP4K1 MAPK8IP3 MARCHF11 MARCKS MAST4 MDGA1 MEIS3 MEX3A MFRP MIDEAS MLC1 MLNR MMACHC MMP23B MN1 MPO MPPED1 MS4A15 MSI1 MST1 MUC12 MYF5 MYF6 MYO16 MYOD1 NAT16 NBPF15 NBPF20 NEURL1 NEURL1B NEUROD4 NFATC1 NFE2 NFIX NHLRC1 NKX6-1 NKX6-2 NMT1 NOSTRIN NPFFR1 NPRL2 NR1H3 NR2E1 NR2F2 NRG1 NSMCE1 OBSCN OPRL1 OPRM1 OSR2 OTUD7A OTUD7B PALM3 PAN2 PARP16 PAX1 PAX3 PCDH10 PCDH8 PCDHA11 PCDHA12 PCDHA13 PCDHA4 PCDHA5 PCDHA6 PCDHA8 PCDHB1 PCDHB10 PCDHB12 PCDHB14 PCDHB2 PCDHB3 PCDHB4 PCDHB5 PCDHGA1 PCDHGA12 PCDHGA2 PCDHGA4 PCDHGA5 PCDHGA8 PCDHGA9 PCDHGB1 PCDHGB2 PCDHGB5 PCDHGC3 PDLIM4 PER3 PEX5L PFN1 PHACTR1 PHF21A PHKG1 PHLDA3 PITPNM2 PITX1 PITX2 PKD1L2 PKDREJ PKIG PKLR PLEKHG5 PLXDC2 POGK PPP1R13L PPP1R18 PRKG2 PRRT4 PRSS56 PTGS1 PTK6 PTPRN PXDNL PYGM RAB11FIP3 RAB36 RAD52 RAPGEF3 RASD1 RASEF RASL10A RASSF10 RBBP8NL REM1 RGS3 RIMBP3C ROBO2 ROBO3 RUBCNL RUSC1 SAMD14 SCART1 SCG3 SCGN SDK1 SELENON SERPIND1 SERPINF1 SFRP1 SHH SLC11A1 SLC17A7 SLC1A2 SLC32A1 SLC34A1 SLC35F4 SLC49A3 SLIT1 SLITRK5 SMG6 SOD3 SOHLH1 SORBS3 SOWAHA SOX11 SOX12 SOX18 SOX4 SOX9 SP8 SPACA1 SPEF1 SPEG SPRYD3 SPTBN4 SRCIN1 SREBF1 STARD10 STARD3 STPG1 SULT4A1 SYCP1 SYT5 TAF12 TAFA4 TAT TBKBP1 TBR1 TBXAS1 TCEA2 TCHH TCL1A TDRD10 TELO2 TENM4 TET3 TFAP2D TLE6 TLX2 TMC7 TMEM107 TMEM119 TMEM121B TMEM185B TMEM88 TMX1 TNFAIP2 TNK2 TNS1 TP53TG3 TP53TG3B TPGS1 TPP1 TPTE TRIL TRMO TSPYL5 TSR3 TSSK6 TTBK1 TUSC3 UBE2V1 UNC5B UNKL UTS2 UXS1 VARS2 VAV2 VSTM2B VWA1 WEE1 ZAR1 ZBTB37 ZEB2 ZFYVE21 ZIC1 ZNF22 ZNF263 ZNF469 ZNF534 ZNF589 ZSCAN18 ZYG11A
Column: supp_tables_ddaa033.xlsx-supp_table_2-Unnamed_50
Caption: reads and provided coverage for 3.6 to 3.7 million CpG sites in each sample (**Supplementary Table 1**)  Click here for additional data file

Paper: PMC7206852 (part 2 of 3)
